Paper: PMC11679585
Source: Rummagene, which extracts columns of genes from supplementary tables. Genes are given as human symbols even where the study used another organism, and not in the table's order.

Column: ijms-25-13416.nxml-Table_2-Symbol
Genes (15): HOXB13, H1-0, NOC2L, MLXIPL, HOXD1, NKX2-5, DLX4, H3C8, RING1, MEN1, MSX1, MBD3L1, TRIM27, CBX4, TOX2

Column: ijms-25-13416.nxml-Table_4-Target
Genes (12): EZH2, NANOG, GAPDH, RUNX1, DNMT1, ABCB1, EGR1, PCBP1, HDAC1, FOS, TET1, FOXA1
